Paper: PMC11532435
Gene lists read by software from the paper's tables and supplementary files (Rummagene). Names were converted to human gene symbols, whatever the organism studied; row order is not kept.

Column: main.nxml-Table_3-Carbon
Genes (8): C12orf57, C4A, C5, C6, C7, C9, PLAC8, SUPT20H
